Paper: PMC5868752
Gene lists read by software from the paper's tables and supplementary files (Rummagene). Names were converted to human gene symbols, whatever the organism studied; row order is not kept.

Column: v1.xml-Table_1-Gene_Symbol
Genes (126): ABCB1, ABHD12, ABRAXAS1, ACLY, ADAR, ALDH18A1, ATP13A1, ATP2A2, ATP5F1A, ATP5F1B, BORCS5, CCDC87, CHAMP1, COPA, COPB1, COPB2, COPG1, CPT1A, CUL1, CYFIP1, DCAF8, DDOST, DDX17, DDX39A, DDX6, DHX9, DIS3, ECSIT, EEF1A1, EEF2, EGLN1, EIF3B, EIF3C, EIF3F, EIF4A1, EIF4A3, EIF4G2, GCN1, HADHA, HADHB, HK1, HNRNPH1, HNRNPU, HSD17B4, HSP90AA1, HSPA1L, ILKAP, IMMT, INTS3, INTS7, KAT2A, KRT1, KRT10, KRT19, KRT2, KRT6B, KRT9, LEMD3, MCM3, MCM4, MCM5, MCM6, MCM7, MED16, MSH6, MTHFD1, MYO6, NAA15, NCAPD2, NCBP1, NNT, NOC2L, NOMO1, NSF, NUP133, NUP155, NUP93, OBSCN, OCRL, PA2G4, PDIA6, PDK3, PDS5A, PFKL, PICK1, PIK3R4, PLG, POLDIP3, RCC1, RGL2, RRM1, RUVBL2, SAP130, SCCPDH, SCYL1, SEC23A, SEC24C, SEC31A, SERPINH1, SF3B1, SIN3A, SIN3B, SKIC3, SLC13A3, SLC25A24, SMC1A, SMC1B, SMC2, SMC3, SMPD4, SND1, SPAG16, SUPT16H, SUPV3L1, TARDBP, TMEFF1, TUBG1, TUFM, UBC, UNC45A, UQCRC1, UQCRC2, VARS1, VPS35, XRCC5, ZC3HAV1
